Paper: PMC7109282
Source: Rummagene, which extracts columns of genes from supplementary tables. Genes are given as human symbols even where the study used another organism, and not in the table's order.

Column: Table_1.DOCX-3-Unnamed_0; Table_1.DOCX-4-Unnamed_0
Caption: of savanna in the Cerrado biome in Goiás state, Central-West Brazil (Figure 1 and **Appendix Table S1**)  Click here for additional data file
Genes (12): RELN TG RGMA JUP IGFBP7 ELP1 ADM ASL SLC17A5 ID1 FH ICAM4
